Paper: PMC12427842
Source: Rummagene, which extracts columns of genes from supplementary tables. Genes are given as human symbols even where the study used another organism, and not in the table's order.

Column: cells-14-01388.nxml-Table_1-m6A_Regulator
Genes (8): ALKBH5 FTO HNRNPC METTL14 METTL3 WTAP YTHDC1 YTHDF3
